Gene lists read by software from the paper's tables and supplementary files (Rummagene). Names were converted to human gene symbols, whatever the organism studied; row order is not kept.

Genes (6): RBP3, MT-CYB, BDNF, RAG2, VWF, RAG1
Column: 1471-2105-6-156.nxml--Unnamed_0
Caption: The benchmark data (Table **1**)  Benchmark data for the comparative performance of a translated alignment. Six mammalian protein-coding genes were aligned either as DNA (using ClustalW; default parameters) or via their translations as amino acids (using transAlign; genetic code specified, otherwise default parameters). All analyses used ClustalW v1.83 on an 800-MHz dual-processor Macintosh G4 running OS 10.3.5. The alignment score is taken relative to the corresponding sequence from a manually aligned data set and is the opposite of the Hamming distance (i.e., matching bases score +1, mismatches score +0). The alignment score was calculated for each individual sequence and then averaged over all sequences in each data set. Gene symbols follow the HUGO Gene Nomenclature Committee (HGNC; [21])Data setBDNFMTCYBRAG1RAG2RBP3VWF

Paper: PMC1175081
